Source: Rummagene, which extracts columns of genes from supplementary tables. Genes are given as human symbols even where the study used another organism, and not in the table's order.

Genes (2343): KIF5B, UBE2M, DR1, TACC3, CMPK1, EXOSC1, POGK, PARVB, GTF3C4, TNPO3, CPSF6, GPX1, PHC2, XPO1, XIAP, KIF20A, SMARCA4, QRICH1, CENPO, FOXK1, INTS3, NSMCE2, AFF4, NDUFS3, RALY, EXTL2, ANXA6, NGDN, LMCD1, DBNL, CYB5B, ASPH, ZNF638, NTPCR, CAV1, PDXK, LRCH3, CHORDC1, HNRNPK, MYH14, VTI1B, UQCRH, OSBPL11, HPF1, ARPC3, RRM1, SPEN, HIGD1A, NUDC, H1-2, EPM2AIP1, SREK1, TOP1, CHCHD3, TNS3, RBP1, GSPT1, SP3, STAT3, NTMT1, WIZ, NOC2L, GNG12, EIF4H, U2AF1, CFL2, EHD4, H1-1, KRT1, PPIH, RPL12, PBRM1, COPS2, NFYA, RAB14, CD55, POLD1, TUBB, TFR2, ARL6IP4, HMGN2, PPIL3, RPL22, RPL15, ERCC6L, TAGLN2, ABHD14B, SRPRB, DDX18, GCN1, UBA2, RBM27, RPS24, NANS, PTRH2, ACTB, ANKRD28, NHP2, DNAJA1, DERA, EIF3K, RRP12, LYPLA2, RCC1, H1-0, CCNT1, BID, DCTN2, IGF2BP2, POLR1G, CHLSN, KCMF1, CCT6A, NAA15, POLR3B, RBBP4, JAGN1, QSER1, MYO1B, HDGFL2, USP14, MPHOSPH10, NIFK, RBM34, PRAME, RSL24D1, ZRANB2, RECQL4, XPO5, BTAF1, GTF3C3, TOP2B, UBR4, IPO9, ARFGAP1, RBM6, HSD17B10, RPL7L1, TRIP11, ZNF592, CNOT7, WASHC4, NBN, LAS1L, ABCF3, UBAP2, FIP1L1, LSM3, MYH10, PHPT1, MSH3, PSMA5, PRKAR1A, U2SURP, RBBP7, KIF4A, UTP14A, ZNF207, CDK9, GTF2E2, ERCC3, NSL1, FHL1, MCM6, POLR1D, MTHFD1L, SSRP1, SRSF1, ERLIN1, RPL31, LIMD1, EEF2, ZC3H18, THBS1, AHNAK, DNAJA2, TRIP12, TRA2A, WDR18, AASDHPPT, GBE1, RBM8A, ADAR, MCMBP, PRPF40A, UBE3A, PLRG1, TUFM, SERPINB5, PSMD2, CCT6B, PPM1G, ZNF316, TGM2, SERPINB8, C1orf35, KIF11, CSNK1A1, KMT2A, FKBP8, PITPNB, THOC6, HMGB2, NUP43, WDR82, PFDN4, MAP2K3, HSPA14, CNOT2, YLPM1, CSDC2, FASN, POLR3C, VIM, FXR2, PSMC1, TRMT1, ARID1A, RSL1D1, ASS1, PFDN6, UFD1, DHFR, INTS4, SLC25A5, MTDH, DKC1, DDX56, RUNX1, IMP4, RAB34, UGDH, BAG3, TOE1, ATXN3, CRTAP, SNRPE, DLGAP5, DNAJC9, PFN1, TRIM33, LIMCH1, SNRNP70, USP19, DDX5, WDR43, VPS4A, PEBP1, PRMT3, TAB2, RPP30, SLAIN2, DDOST, CEP70, GTF2F2, AP1S1, LIG3, THOC7, DPY30, HLTF, DNAJA3, SMARCA1, DDX51, TAF5, CTNNBL1, MTA1, MAPK14, TPX2, RUVBL1, SEH1L, DUSP11, EZR, ZC3HAV1, DNTTIP1, MAGT1, CSK, MFF, PPIL2, CAPN2, MRPL23, S100A2, C10orf90, RFC4, CENPN, RALGAPA2, SHMT2, DDX24, MEAF6, YES1, COPG1, PARN, RPS13, ARID1B, GNPNAT1, ECHS1, PPIB, CTNND1, HNRNPF, MED8, ADD1, LIMA1, CORO1A, VPS29, AATF, ALB, TRIP13, RAB1A, TCF25, TIAL1, ZBTB9, ECT2, STX18, RNH1, MYO18A, STK10, GPS1, CAMK4, TMEM109, ATP5PD, HSPE1, NVL, PRIM2, PNN, TCEA1, HUWE1, MSH6, RPL24, P3H1, EFHD2, EIF3E, TLE3, MATR3, GTF2F1, PAF1, IPO8, NCAPH2, TRIO, CAPZA1, PSIP1, CUL1, EML4, KANSL1, SNRPB2, USP3, TMSB4X, FLOT2, HACD3, RCC2, KHDRBS1, FBXL18, RNASEH2C, NDN, MEAK7, PRDX2, APOL2, DLST, SNTB2, PPP1R8, MASTL, NSA2, RPS3, SYNPO, AP1M1, PABPC4, MAPRE1, PMM2, JUND, SPCS2, TRIM25, ACBD3, HNRNPAB, NOL11, EIF2A, SEC13, AP2A2, EIF3G, COPZ1, G6PD, CCDC22, RPL29, NUBP2, SUB1, CCNH, DSTN, MMS19, BUD31, ANKLE2, RAB8A, NCAPD2, SHC1, NCBP3, PFN2, KTN1, PPP1R18, TPI1, UBAP2L, RBM19, ACTR5, AK1, PSMD3, CEPT1, TRAP1, TRIM11, RAI14, NF1, COL19A1, PPP2R1B, COMMD3, CDC42BPB, EML3, RPS25, PNO1, FUBP3, RRP9, ZFR, CUL5, LBR, ATXN2, EPS8, PPP4R1, SAE1, AHDC1, NME7, ZC3HAV1L, XPC, CIAPIN1, NUDT1, PSMB5, FNBP1L, CXXC1, PABPC1, SF3A2, NEK9, RPL23A, PAK2, EIF2B3, GFM1, SMARCA5, FKBP4, GLO1, HTATSF1, ATXN2L, LMNB1, PRKAR2A, SEC31A, CYB5R3, FOSL2, HP1BP3, PPP1R9B, RACGAP1, FHOD1, AFTPH, TP53BP1, POLR1F, VPS35, STRIP1, ZW10, PLCG1, WARS1, SVIL, EXOSC2, OSBPL10, DNTTIP2, NOP14, TRIM16, PIGU, VTA1, RIC8A, SMU1, ASPSCR1, RIF1, PPIF, CENPK, EIF3I, UTP15, FBL, CCNL1, CAPZB, MIS18BP1, CNN3, MORC2, TYMS, SLC30A1, PRPF8, SEC16A, MTA2, H3C1, TSLIG3B, RRM2B, EPS15L1, NELFE, ASH1L, TCAF1, LASP1, PFKP, USP24, CBLL1, APRT, GDI1, MRPS14, CCT3, GNL2, FSCN1, ETV6, SPC25, MRPL21, CKS2, RPL8, LSM12, HMGA2, MTX2, STAT2, UBE2S, SMC5, GALNT2, RMI2, AP1S2, ZMYND8, HMOX2, RPL27A, GATAD2A, DDI2, TCF12, PSME3, ADH5, GPATCH4, MRPL47, CTPS1, EIF2B2, CHTOP, PLCD3, CSE1L, SMC2, ITGA7, SNRPA1, RCN2, DAZAP1, AP3D1, AHCTF1, CMTR1, SNF8, NUP50, CALR, ABCD3, ZFYVE19, API5, PCNA, USP48, CDC37, KPNA1, RPS23, HGS, TRRAP, EPRS1, FDFT1, ATP1A1, TARDBP, PDCD5, YAF2, RTCB, DDX20, YWHAZ, DNAJC7, SNAP29, RXRA, SAC3D1, SCAF8, LUZP1, MRPL45, SF3B4, WDR70, NUP98, SIRT1, RPS7, PRIM1, SARNP, ATP2A2, BAIAP2L1, NOL10, SRPK1, MFAP1, NOSIP, CDC20, GTPBP4, RRP1B, RANBP10, FEN1, DBN1, DDX49, PARP2, MAPK1, RBM3, SRPK2, MCM4, DNAJC11, ENAH, NOC3L, RPL13, GNAI3, SNRNP200, NOP56, GTF3C1, MTREX, HAT1, RPL28, SLFN5, SF3B2, CCT7, PRRC2C, PABPN1, MED22, RPF2, NDC80, SNU13, OTUD6B, TENM3, DIMT1, CHD1L, ORC1, TNS1, DYNC1LI1, GAN, SH3BGRL3, EIF3B, CAMK2D, MLLT11, SCAF1, TIGAR, PPIL1, OSTC, LIG1, RECQL5, AGL, TRMT6, RAB35, TBC1D24, S100A8, GEMIN7, ITPR3, GAPDH, STEAP3, SF3B3, MCRIP1, MYEF2, DYNC2H1, SRPRA, RBM28, RFC2, PML, ADRM1, LRRC47, LIN7C, SLC39A7, RPS21, ESF1, EDF1, WASF2, CENPI, RARS1, PPIE, GINS1, CYFIP1, COBLL1, TBK1, FAM91A1, IMP3, CENPH, NAPA, PRCC, PRDX6, POLR2A, FBN2, SMC1A, ARHGAP29, BAZ1A, CHMP5, RHOG, FAM168B, DNM1L, TUBA4A, SERBP1, PSMD4, GTF2I, DNM1, SLC30A6, INTS7, ERCC4, ABI1, ZNF281, GMFB, RBM25, CD2BP2, SNW1, COPS9, PDZD11, CALB2, YTHDF2, AP3B1, ORC3, GART, RUVBL2, POLR2E, DCTN5, LLGL1, POLR1C, RAD50, LDHA, DPP9, BZW1, KPNA6, SAMM50, RPS3A, ZCCHC8, EIF5B, PCLAF, IQSEC3, VANGL1, MGA, WBP11, ALDH3A2, GNL3, DDB1, SFXN3, CTBP2, RTCA, BRAT1, COMMD2, CENPB, PRDX3, LRRC59, HSPH1, TAF6, PHB2, XTBD1, KRT6B, MSN, CIP2A, CSNK2A2, SCRN2, CHD4, HAUS5, MLH1, KDM3B, ELL, CDK7, CFL1, SACK1D, SUMF2, METTL3, TLN1, MYOF, COPS3, RPL10, SRP14, PSMA6, HSPA8, RBM22, NKRF, RPF1, GSK3B, NHERF1, PPID, CEBPB, DNAJB1, BCAS2, PSMB7, CSTF3, CDK12, ZFPL1, HSF1, TERF2, ODF2, XRCC5, ATP5PO, DDX21, POLD3, KHSRP, LSS, PLEKHA5, MISP, ZYX, PCBP1, FAM120B, CPSF1, BIRC6, CLTC, SIN3B, PKM, CSRP2, PEAK1, ADNP, FUBP1, CDK6, ENY2, STAU2, DEK, IGBP1, SHCBP1, STAM, ARPC5L, HSPB8, LSM4, GAMT, DHRS2, ACP1, MPST, CLIC4, CISD2, PICALM, NUDT5, IDH1, DUT, NTHL1, ZNF608, PTK2, STRAP, PSMA2, EP300, CASP8, TSR1, ARHGAP12, CUX1, PPA1, NAT10, SCD, WDR12, NUP93, RAB5C, RPL6, CRKL, AFG3L2, DDX1, USP11, IRS1, CCDC93, RXRB, IFI16, HADHA, TRMT1L, SKA3, USP42, HMGB3, KIF23, PYGB, UBP1, ACTN4, RBM4, GSN, RRP8, PARP1, RRP15, PAPSS1, SLC25A10, CPSF2, EDC3, INPPL1, EIF4G1, BYSL, CYC1, RNF2, EDC4, DCD, TFG, GTF2B, MRPL4, PIH1D1, SMCHD1, COG7, DYNC1LI2, CKAP2L, ACAP2, CAPZA2, PPP3CA, AMPD2, BRMS1, GFPT2, SNAPIN, KPNA4, SON, VPS28, PSMC4, MTX1, CKAP5, PRPF4, DCAKD, SNRNP40, INF2, PLOD2, CHMP4B, CEBPZ, TOMM70, WDR36, EIF2AK2, ALDOA, RANBP1, RPL35A, YWHAH, TEX10, SLC25A1, GNPDA1, MRPS9, POLR2H, AQR, AKAP9, USP5, HOOK3, BLM, LRRC40, PRMT6, ACTR2, EXOC2, ACTL6A, KIF13B, PSMB2, PLK1, LRRC41, PPIG, PRKAA1, RANBP3, RIMOC1, MCM5, NPLOC4, CHERP, DXO, MAP3K5, SND1, LAMC1, GSTM3, HIP1R, MARCKSL1, INTS6, XPO7, PTPA, PPP1R12A, RBM26, BLVRA, TADA3, PALLD, PDIA4, SRP9, CALD1, PSMB6, TJP1, SUZ12, CLINT1, RAN, SRP68, SF3B6, IMMT, LPP, PDLIM4, HPRT1, KARS1, GTF3C5, SRSF2, RPL22L1, ETF1, PSME4, RPL11, ELOA, PUF60, DDAH2, SFN, VARS1, PSPC1, USO1, EIF3D, SNRPD2, CIAO2B, RBM5, TJP2, BOP1, DCAF13, RIOX2, EEF1D, TAF6L, RPRD2, NUP160, EIF2S1, EXOC8, PLEKHO2, H1-10, RBM10, SSR1, DPF2, EZHIP, GCLC, TRIM27, RPA3, NSF, NSMCE4A, NOP2, SNX8, FANCB, YJU2, MRPL15, DOCK7, PDRG1, TBC1D10B, DHX37, MED25, KIF2A, PPP2R5D, ENC1, BZW2, PDLIM2, GPATCH11, MAD2L1, RPL14, GINS4, PRC1, TUBB3, ATP6V1E1, PPP1CA, SYMPK, PLOD1, FDPS, VBP1, GSTP1, ARHGAP1, BAIAP2, MAN1B1, THAP12, DHX15, SRBD1, GALK1, YWHAQ, BRIP1, AURKB, CHCHD6, PWP1, UBXN1, RPAP3, APBB1, TXNDC17, LMNA, CPNE1, GOLGB1, CPSF7, MAP1B, GBF1, GTF3C2, EFTUD2, FERMT2, CCT2, EPHA2, SNX18, RNF31, EXOSC8, SUN2, CDC40, CAND1, SRRM1, XRCC1, ASF1A, MEN1, EHMT1, PTPN2, AGPS, COMMD4, RAE1, GCFC2, PGD, UTP18, ABT1, PAK4, CDV3, MED15, WTAP, BRIX1, MIDEAS, PHGDH, HMGA1, TIPRL, NDUFA9, TBCD, CARHSP1, ROCK1, ALDH18A1, TMPO, TKT, TOP2A, RPL21, RPS11, EPB41L2, PSMA4, WDR3, SYNE2, TSLIG3A, ACACA, EIF2B1, ALDH16A1, PSMC5, LRPPRC, SORD, PSMD14, TMEM43, CLIP2, GLYR1, PELO, PDLIM5, SMC3, PDCD6IP, VCP, POLR2C, ANXA11, TMEM33, NPEPPS, HDGF, RRM2, SMARCC1, RAD51, SNX3, DHX9, TWF1, RBM12, FH, CORO1B, TRIP10, MACF1, PWP2, COLGALT1, CBX2, RBM17, RPS19, RPLP2, GLG1, PMVK, XPOT, KPNB1, NOVA2, GRWD1, CTBP1, PA2G4, SCCPDH, CLASP1, MNAT1, PCMT1, METAP1, TLN2, CAPRIN1, ARPC2, NCKAP1, ACO2, PDCD4, PRPF38A, DDX39B, PAXBP1, EHMT2, PPP4C, RPS5, LARP4, POLR2D, GOLGA2, CUL4A, LMNB2, MEMO1, DRAP1, PTPN1, SPTAN1, RPL7, ANLN, MRFAP1, TMX2, BAG2, G3BP2, MCM2, CORO1C, NR2C2, SART1, FAM50A, UTP11, SLC2A1, ABLIM1, DDX52, RPS4X, GLI2, TUBB4B, ACTR1A, TSPYL2, SF3A3, LTA4H, DRG1, YWHAG, NUDT21, SUGT1, GRSF1, HMGB1, UTP3, CD2AP, AIMP2, SMARCC2, PDIA6, PPP2R1A, PSMC3, SIRT6, APPL1, ZFP2, NCLN, RPS6, MRPL49, CUL2, THUMPD1, PNKP, NFATC2IP, RNPS1, TBL3, ATG3, HMG20A, HDLBP, PTPN11, FAM168A, EIF4E2, NUMA1, DCTN4, HSP90B1, NUP214, RPS15, ATXN10, G3BP1, DHX30, TNPO2, SPTLC1, AP1G1, MOGS, RRS1, PUM2, SYNCRIP, PYM1, CANX, HSD17B4, CUTA, ATF7IP, CNOT1, PLXNB2, RPL10A, ZNF185, SLC25A3, DIAPH1, RPL30, GAPVD1, CBX5, KIF18A, ELAVL1, NUDCD2, VRK2, TBCB, CCAR2, MDH1, MRPS31, CRIP2, TOMM34, NSUN2, PSMF1, RDH11, NAP1L1, WNK1, SEC23A, DDX27, TOM1, ACTR3, ASNS, DCTN3, UFL1, RPS2, ZWINT, TUBAL3, MRTO4, RELA, NPM1, SUGP1, FHL2, DIAPH2, STT3B, MAP2K1, DPYSL4, CAVIN2, CDC16, FLII, GRK2, NOC4L, GPKOW, CNN2, MED30, GTF2E1, PHB1, UBR5, C1QBP, PGP, ANKFY1, ARID2, IQGAP3, LUC7L, GIPC1, PELP1, TRPS1, AP1B1, ACTG1, RPL18, PCID2, NHLRC2, HNRNPL, ATP6V1H, ZNF787, SBNO1, CDC5L, SRM, PUM1, COPG2, TSN, SHQ1, WDR33, GPI, ZMYM3, PDE12, FAR1, RNF20, URB1, DAXX, GNAS, ARPC5, XAGE1A, BRD4, FKBP3, WDHD1, RAB6A, TBC1D15, SLC25A11, DCTD, ALDH2, ZBTB35, CTCF, MYL6, TOR1AIP1, PPIL4, SMG8, AK4, NLE1, XRCC6, PDAP1, CTTN, PTPN12, HSP90AB1, PHF6, PLEC, CHAMP1, NSMCE3, STATH, COTL1, EWSR1, RBX1, RAB2A, HSPA4, CLTA, THRAP3, SNRPF, SUPT6H, NAB2, CUL3, TAF8, PEA15, ZC3H4, SF3A1, RTF1, PNISR, ARPC1B, RACK1, SLU7, CSTF1, S100A11, SLTM, GNB2, UBE2T, EXOSC4, PHF3, PALM2AKAP2, COPB2, TMSB10, UBE2I, ERP29, ZNF326, UGP2, STOM, RBM42, LSM7, CCDC137, MRE11, NUP155, SSB, KPNA2, VASP, TFCP2, RPRD1A, HSPBP1, AAAS, INCENP, ADISSP, TRIP6, GLS, CSTF2, EMC1, PGRMC1, MED14, RAC1, SRP19, SUPT16H, TARS1, BANF1, CENPP, MCM7, STRN, PSMD13, NES, ENO1, ESD, WDR26, ERBIN, RDX, OGFR, MTHFD1, DTYMK, OSGEP, IDI1, EIF5, EXOC7, CBX1, MAGED2, MAK16, PRPF19, NXF1, PRPF3, RAB1B, BAX, MPG, CAP1, PSMD1, PREP, U2AF2, OARD1, DNAAF5, CNDP2, PAFAH1B1, METTL14, RPL35, SMARCD1, NCOA5, LEO1, MRPL41, CENPT, EIF6, SRSF6, KRI1, PARD3, PPME1, HNRNPM, MALT1, EXOSC6, S100A10, FLAD1, THOC1, CLUH, CCT8, FNDC3B, NCAPG, RPS14, WRNIP1, PSMC2, KIAA1217, TXNRD1, AFG2A, BUB3, TMOD3, AP2B1, UBXN7, NXN, FXR1, CWC15, COMT, CMAS, DHX8, UGGT1, SNIP1, HNRNPUL1, DYNC1H1, EIF3A, SH3PXD2B, UTRN, YBX1, PPP1R13L, ROCK2, SNX12, ITGB1, SEC24C, TALDO1, AUP1, CTTNBP2NL, PRPF6, RPS8, TRIM47, EMC3, SURF4, CSDE1, TCP1, DDX42, GAR1, TXNL1, C8orf33, RPL18A, EXOC5, RPL4, SRI, EIF3L, UHRF1, MRPS7, NIP7, FHL3, SMARCB1, PRRC2A, TERF2IP, NELFB, AHNAK2, PLAA, PPIA, GATAD2B, VAPA, SRSF5, ZNRD2, CETN2, NPM3, EPS15, ACTR10, CRMP1, PTGES3, PRKCSH, FANCI, EXOSC5, NCBP2, FN1, RAB10, RPL19, SWAP70, RBM7, CRLF3, IST1, NEDD4, WDR5, NSD2, TMA7, PPHLN1, COPA, CCAR1, PCBP4, STUB1, PYGL, AKAP8, MRPL39, MAPK3, EYA3, GCC2, RPE, OGA, RPS15A, RANBP2, PFKM, NUP35, PHLDB1, KIFC1, HSP90AA1, NARS1, DUSP3, MAD1L1, AHSA1, CBX8, USP28, SETD1A, TJAP1, TAP2, COPS8, NUFIP2, LENG1, MCAM, CPNE3, MAP4, RPL3, TRIM28, PCBP2, ZNF609, YWHAB, SKP1, SEC11A, TPM1, STAMBP, PPWD1, RSRC2, MYH9, NASP, PPP4R2, FADS2, SEC22B, TOPBP1, MAGOH, USP39, EIF2B4, HSPA5, ATP5F1A, SLIRP, NAGK, SSR4, ARHGEF40, FNBP4, POLD2, RB1, UPP1, CCDC50, TSEN34, HNRNPA0, SCRIB, EHD1, DMAP1, TPM4, CARM1, GRHPR, GOT2, DNMT1, FANCD2, SCARA5, PLOD3, ISY1, EIF4A1, STRN4, PPP6R3, RMP64, MTAP, PDCD6, DDX10, CD44, PRPF38B, EIF3H, PFDN2, LGALS1, ARMC5, HSPD1, RPA1, EMC2, PAPSS2, CSRP1, OSBPL9, CAD, GSTT1, AIMP1, NIT2, RPN1, ILF2, NAMPT, NOP58, SMG9, SMARCA2, NUP205, EXOC1, S100A16, PSMD11, DHX40, CWF19L2, STAU1, FSAF1, AP3S1, GSR, SENP3, RSF1, YTHDF3, SMARCAD1, GEMIN4, JUP, LGALS3BP, HSPA9, MYBBP1A, KANSL2, USP47, RNF40, FARSB, PQBP1, AURKA, MRGBP, ABCF1, EMG1, LSM8, CTNNA1, CCDC12, NEDD1, EMD, MED16, UTP4, MBD3, SFPQ, COPS4, SNRPD1, SH3KBP1, BICD2, LSM2, BABAM1, NME1, NIBAN2, AKAP8L, PDS5B, SDHA, ATG7, TOLLIP, P4HB, CCT5, NUP37, DIS3, DST, SNX1, IKBKG, PSMB1, DNAJB11, NRDE2, IARS1, MRPL18, SHC4, XAB2, SLC3A2, TCOF1, PRKCA, CNBP, FBRS, EEF1A2, TTF2, PSMA1, SF1, MRPL38, CRYAB, ADSL, CMSS1, DDRGK1, SSR3, C11orf98, PARVA, POGZ, MRPL44, STXBP3, HNRNPU, TPM2, NAP1L4, TP53RK, DNAJC8, DDX17, DNAJC13, RP9, SPAG5, RTRAF, PSMD7, ZMYM2, STX5, PGAM5, DARS1, ESYT1, RAB21, GANAB, APEX1, TCF20, ACSL3, MLF2, ARAP1, EIF3M, SSBP1, ACSL4, AARS1, ALYREF, AAK1, EIF3F, FLNB, EEF1G, RPLP1, RIPK1, PHC1, RRP1, WAPL, MYO1C, NTAQ1, TFRC, DHX16, BCAP31, NMD3, KRT18, BAZ1B, OCIAD2, TAGLN3, POLE, ABCE1, PPP1R12C, PIN1, LDHB, UCHL3, WDR75, PDLIM7, RAVER1, MDN1, SUGP2, DSCAM, MRPS22, H4C1, PACSIN2, GCC1, UBE2O, MAGEC1, PAICS, RTF2, LSM6, NIPBL, SLC1A5, KNL1, KIF2C, RFX1, DPM1, POLA1, TXLNA, CLIC1, TAF10, UTP20, WDFY1, MIA3, DCAF1, SPOUT1, VPS16, RAD51C, GYS1, ACTN1, YEATS4, RHOA, HADHB, CIT, UTP6, PSMD5, ILK, REPS1, MDC1, HCFC1, NUP88, PLIN3, COPS7A, HNRNPR, ARHGEF2, KNOP1, AIP, MRPL28, DHX38, S100A6, TECR, DTX3L, RPRD1B, DOCK8, PTBP1, NNMT, IPO4, WDR1, FLOT1, ACIN1, BPTF, KNSTRN, SKIC8, ERH, MIS18A, UTP25, TUBGCP4, TBCA, NACA, USP7, YME1L1, MYO6, ARFGAP2, OSBP, FRYL, CCNB1, SPTLC2, CFAP20, RNF5, RHOC, MSH2, ANP32E, CRABP2, RNF213, UBTF, ELMO2, RBBP5, DDX50, INTS9, EPB41L3, MAGED1, RRAS2, SRRT, RABL6, PSAT1, MTPN, DDX55, TUBA1B, LARP7, DDX41, HDAC2, EIF4A3, OLA1, STT3A, TUBB4A, SMYD5, RNMT, CWC27, RANGAP1, EHBP1L1, ZC3H14, STAM2, ACOX1, SNRPA, HMGCS1, GNL3L, TUBB6, TRMT112, PFDN5, EIF2S2, SUN1, NDUFS8, SART3, STAT1, MTA3, FARSA, SSU72, FBXO7, MAP4K4, KIRREL1, DNMBP, TPR, RBM15, RPL9, PKN2, WDR74, GTF2H1, ELOC, NUP133, IGF2R, DLAT, GRB2, KCTD14, NSFL1C, PRDX5, SMC4, MACROH2A1, EXOSC10, DUS3L, LUC7L3, PRKCI, EXOSC3, SPDL1, MIF, VDAC1, TRA2B, NFKB2, QKI, PHF5A, GDI2, NSUN5, HNRNPH2, PDCD11, RPL5, PSMD9, POR, DYNLL1, SIN3A, SMARCD2, BMS1, ACTR1B, PRP4K, DIDO1, PGLS, NKAP, SERPINH1, PFKL, ATG16L1, NUCLEOLIN, DLG1, PPP1R10, PXN, GPD2, GNE, PIGK, CAVIN1, INTS1, RIOX1, HNRNPA2B1, CENPC, BUD23, SMTN, MAGOHB, ANXA5, CREBBP, MVP, GEMIN5, JPT1, CACYBP, AFDN, RFC1, TONSL, SLC12A2, DHX29, RBM14, CRNKL1, MPHOSPH8, RPS18, TBCE, PDS5A, LRRFIP1, PSMC6, RFC5, SLC4A1AP, ALDH7A1, CTSB, DSC2, NCOR2, PTPN23, NUP107, SH3GLB1, ATIC, KLC2, EIF4G2, TRIM21, EEF1B2, PBK, SURF6, ANXA1, CHTF18, WDR46, FBXO28, SRP72, RPUSD2, CDCA2, WDR62, OTUB1, GIT1, CSTF2T, ETHE1, SUMO1, RPL32, TXNDC5, AHCY, THOC2, YTHDF1, FTSJ3, SNX6, VCL, RAP2B, RPL7A, NUP54, ARHGAP17, LACTB, TAPT1, ALKBH5, CASP7, HEATR1, RAMAC, SNRPD3, NUP210, DPYSL2, PSMB4, PHLDB2, POLR2B, GID8, VPS18, TK1, PRKRA, YWHAE, POLDIP3, UPF1, IRF2BP1, RPS20, ATP6V1A, CKAP4, LIMS1, RING1, RAB18, MCM3, MAPK1IP1L, DDX47, SRSF7, PARVG, YARS1, DDX39A, NONO, IPO5, PSMA3, GFPT1, HNRNPA3, OSBPL3, SOD1, RPN2, HSPB1, STXBP2, UBL4A, BOD1L1, RRBP1, TCERG1, IPO7, EIF4B, KAT7, VPS26A, FABP5, ATP6V1B2, HNRNPH1, ERC1, NUF2, DENR, SHKBP1, SAAL1, RHOT2, CCDC47, RPS27, ACO1, KPNA3, SEC24B, ATAD2, MED1, DYNC1I2, GLRX3, LRWD1, CPOX, BTF3, CDC23, CAMK2G, FUS, SDAD1, NCAPH, SAP30BP, AP2M1, PUS7, CBX3, CCDC6, ARHGEF1, NUP58, KLC4, CCT4, AP2A1, TAF15, DAP3, NOL6, ARHGDIA, SMNDC1, HNRNPD, IK, RAD21, ARVCF, PDIA3, DYNLL2, SOX2, PDLIM3, PFDN1, STAG2, AKR1A1, ALDOC, FLNA, PALS1, CPS1, ASF1B, TUBA1A, XPA, PAFAH1B3, INPP5F, EBNA1BP2, HNRNPH3, PPP1CC, SPATA31D1, CKB, GNPDA2, KDM1A, CDKN1A, STMN1, RPL27, ARCN1, SUPT5H, DFFA, MED4, FLNC, COIL, ATP5MG, PSMD12, PMS2, RPS9, SF3B5, SGPL1, ADD3, SMS, RCL1, CWC25, POLR1A, GPATCH8, SMC6, ACLY, SRRM2, AP3M1, MYL6B, CWF19L1, MTCH2, STOML2, ANXA2, ERP44, MAP1A, RECQL, EXOC4, NCAPD3, SRSF11, DPYSL3, PYCR3, PSMD6, P4HA2, GMPS, ACADVL, ISOC1, UBA1, CPSF3, RFC3, PCNP, TSG101, PRDX4, H2AC21, EIF4E, LSM5, NACC1, TNPO1, ATP5F1B, MYL9, SRSF9, CNOT12, PCK2, SPTBN1, GCLM, MED23, NUBP1, VIRMA, VDAC2, SCFD1, PLS3, CENPF, POLR1E, DHX33, SAP18, TENT4B, CAPNS1, HNRNPDL, IQGAP1, DDX23, SMARCE1, NCAPG2, EMC7, TWF2, NUP62, NOP16, TRAF2, APEH, EXOSC7, SRSF3, CDH2, PGK1, PSME2, BCLAF1, ADSS2, KIF18B, CAT, OIP5, PACSIN3, COPB1, BCL10, MKI67, RPL23, DDX46, PES1, CHMP6, SPC24, XRN2, PPP1CB, CYRIB, PLEKHG3, RAB13, USP13, SLX4IP, SF3B1, OGT, ETFA, RPIA, AKR1B1, ILF3, CFDP1, EP400, PRMT1, MEPCE, ANXA7, RNPEP, CS, SEC61B, TRMT2A, SCYL1, HAUS7, TFIP11, DHX36, RBM39, CNP, ZC3H11A, CUL4B, VRK1, NOP10, AGO2, CARS1, RPS12, EDIL3, PRPF31, KNTC1, CTNNB1, PRKDC, PARP14, NUP85, HDAC1, MORF4L1, POLR2I, IRF2BPL, MBOAT7, CDC42, STIP1, PRDX1, NELFA, TUBGCP3, CENPL, GNL1, COPE, CWC22, UNC45A, LARS1, RSBN1L, GIGYF2, IMPDH2, GPHN, ZBTB7A, KRT2, CELF1, DDX54, PIK3C2A, UBE4B, CAPN1, TIMM44
Column: JCB_201910207_TableS1.xlsx-All_proteins_MS1-Gene_names
Caption: was an overlap of 1,620–1,870 identified proteins between paired-replicate nuclear speckle (SC35) TSA-MS experiments (**Table S1**)  provides MS data  Click here for additional data file

Genes (1223): SHCBP1, TPI1, CBX3, OSBP, USP11, MYH14, ZMYND8, UTP4, AURKA, PRPF4, PPP1CB, DHRS2, AP1G1, ALDOA, MAGED2, OTUB1, RNH1, PPME1, RPA1, HDGFL2, ANXA5, STAT1, PDIA3, DYNLL2, DKC1, SEH1L, ACTL6A, DDX47, SF3A2, CPSF2, SMC4, FBL, PSMD12, PRKAR1A, TXNRD1, NCAPH, MCM7, ACSL3, SNRPD2, DHX15, SF1, VARS1, DMAP1, YWHAG, DYNC1LI1, PPIB, EIF4B, PDS5B, HLTF, PSMC5, SNU13, ABCF1, SRM, ZC3H14, GTF3C3, TPX2, CCDC22, RIOX1, HNRNPDL, HSPA4, NCOR2, BMS1, ARHGDIA, PSMD14, SRI, JUP, RBP1, CAP1, G3BP1, RRP1B, EIF3M, GATAD2B, SUB1, NUP155, RBM14, POLD3, RTCB, NARS1, SAE1, RPL12, EHMT2, SEC23A, IK, PPID, IMP3, DDX50, CAPZA1, CORO1C, OLA1, ARCN1, CSTF1, VTA1, SPTAN1, PDCD11, HSP90B1, ACIN1, GBE1, CRYAB, NUP88, RRS1, FKBP4, POLR2C, CFL1, LRRC59, SMARCC1, POLD1, CLASP1, NUCLEOLIN, GPS1, CAV1, HNRNPA3, TBCD, ANXA11, WTAP, UTP3, TRIO, U2SURP, NSUN5, COPB2, DCTN2, UQCRH, CWF19L1, TXNDC5, UBR5, RPL10A, RBM25, DNAAF5, IPO9, ZNF185, POLR3B, CCT7, PPP1CA, SLC25A10, PRMT1, HSD17B4, MATR3, SMARCD2, MRE11, EIF4G2, IMPDH2, UGGT1, HCFC1, COPZ1, RPF2, PSMB2, ATP5MG, DYNLL1, CAPN2, RFC3, H1-10, VIM, HSPA9, GTF2F1, PGAM5, DHX40, RRM2B, VDAC2, POLE, ANP32E, CTPS1, PDLIM4, CHMP5, CTNNBL1, IGF2R, CKS2, CHAMP1, CCT8, CTNNA1, CCDC6, STOML2, RPS6, FLNC, ABCD3, FANCD2, FHL1, MKI67, CTNNB1, ERLIN1, PGK1, AHNAK, RAB14, CCT2, TRIP12, TRIM28, DNAJC13, NNMT, EWSR1, HNRNPH3, DARS1, SMARCA1, CBX8, DIAPH1, PCNP, HSP90AB1, RRP12, RPS18, RPL21, IMMT, ATP6V1E1, NUP214, RBM4, RRBP1, RUVBL1, RBM19, CORO1B, BCAS2, NSF, CCAR1, PRPF40A, ESYT1, EIF5, CDK12, HNRNPM, KPNA2, PPIL4, POLA1, RBX1, CCT5, NANS, EP300, ASF1B, MYH9, DDRGK1, WDR36, SRRM2, PPIL2, PSIP1, RACGAP1, PDLIM7, CELF1, CBX1, IPO4, SVIL, FUBP1, MFAP1, ABCE1, USP39, PSMD7, EXOSC8, DEK, NCAPG, DDX49, SERPINH1, SUPT5H, UBA1, COIL, PFKL, MAT2A, YARS1, RBM17, PABPC1, H4C1, RPS8, CRNKL1, PICALM, ARID1B, SMARCA5, EIF3E, PPM1G, RPL23, PRPF8, YLPM1, PAPSS2, UPF1, EXOC8, COPG1, RPS5, RELA, SRRT, CAPZB, ZC3HAV1, SART3, SUN2, DYNC1I2, GEMIN5, SLIRP, BZW1, ETV6, HDLBP, EXOC1, TOMM70, PLRG1, SMARCB1, DDX20, RAD50, ZYX, NSFL1C, LMNA, RUVBL2, H1-2, GMPS, VAPA, RPS2, RPL4, MTREX, IRF2BPL, SYMPK, IRF2BP1, GPI, DHX9, ACACA, TUBB3, DNMT1, PFN1, CNN3, FTSJ3, CSTF2, PTPN1, LIG3, CALD1, PRPF31, PNN, ADD1, WDR5, SIN3A, RFC2, CSRP1, DDX24, YWHAB, CHERP, NUF2, TXLNA, TJP1, NIFK, RCN2, SRSF7, TEX10, DDX17, MRPL44, PSMC1, PRRC2A, ABLIM1, CSRP2, NUDC, TLK2, TMSB10, SNRNP40, KTN1, SPC25, SRRM1, HNRNPD, POLR1D, ANLN, CNDP2, GPD2, TP53BP1, RPL9, KRT18, DNAJB11, TMPO, CARM1, NOL6, TPR, POLR1C, PALLD, LRPPRC, TOP1, PRP4K, DAZAP1, YBX1, RPS13, SSR4, TJP2, RIF1, PAK4, AKR1A1, NAGK, MYO1B, EPRS1, SF3B2, LSM3, PRPF19, TKT, ARFGAP1, CACYBP, RBM15, STT3B, SNRPE, SSRP1, MAPK14, MBNL1, DNAJC8, MAPK1, COPE, PDS5A, RPS9, PABPC4, ALDOC, EMC1, HNRNPH1, RPL27, NUMA1, NUP107, XRN2, BOP1, SNRNP70, RBM8A, PPP1R12A, YWHAZ, NOSIP, EIF3I, ARID1A, MORC2, PDCD6IP, MCM4, NUP205, CHLSN, TYMS, TLE3, EHD1, TBL3, G6PD, BUB3, VBP1, DHX16, CUL3, NUP133, RBBP7, ZFR, RTRAF, LMNB1, NASP, ALYREF, DBNL, MAGOHB, DHX38, GRB2, PUF60, WDR74, HEATR1, HNRNPA2B1, SRSF3, CPSF6, PSME2, RPS11, ANXA1, NOC3L, MCM6, DNAJB1, XPO7, PPHLN1, CSE1L, CPNE3, PPIH, SMARCD1, RARS1, COPS2, DDX27, SMARCC2, FERMT2, TRIP6, DHFR, CLIC4, ADNP, ATP2A2, DPY30, DNAJC9, OGFR, GIPC1, MSN, ENAH, TARDBP, FABP5, FASN, MSH2, UBXN1, RFC1, NOP58, GTPBP4, CKAP5, BZW2, RECQL, PELP1, RPL8, DDX1, PAPSS1, DPYSL3, FLNB, FKBP8, KDM3B, PSMD2, EHD4, SGPL1, AATF, ATP5F1A, NOP2, CT45A3, EXOSC4, PSMB6, AKR1B1, LARS1, RPL3, SF3A3, GCN1, WAPL, NDC80, CHTF18, DNM1L, WDHD1, DDX21, TOP2B, SRSF6, WBP11, TUBB, CSNK1A1, NSMCE3, PRKAR2A, NAT10, EIF2A, SHMT2, PRKDC, SEC31A, MVP, TCEA1, APEX1, PCLAF, LIG1, PPP1R18, HMGCS1, PSMA1, ZNF316, DENR, UTP6, SEC16A, RPL6, STMN1, MYBBP1A, VCP, GTF3C5, TOMM34, BANF1, KIF23, RPS14, TRA2A, PTPN23, EEF1B2, RPN2, NONO, SPTBN1, RBBP4, SMC2, SEC61B, GAPDH, LSM2, NAP1L1, KRT2, LTA4H, MYO6, RNF20, SNX3, BUD31, EMD, EIF4A3, MCM5, NUP54, ALDH18A1, ACLY, MOGS, GNAI3, EXOSC10, PHF3, RPL24, MBD3, NME7, YWHAH, RBM12, RPS3, GSTP1, RANBP1, DDX46, KRT1, RPS23, PPP1R8, PRKCA, EIF3G, PLEC, RPL11, ADRM1, FN1, PFDN2, DRG1, CEBPZ, MTPN, KIF2C, PARN, RECQL4, DOCK7, MNAT1, UTP20, AFDN, GTF2E2, POLD2, SUN1, USP5, STRN, COPB1, GLS, GTF3C1, UTP14A, CTCF, KARS1, PGD, IMP4, DHX30, GINS4, NBN, ENO1, EIF4H, LBR, CAVIN1, MEPCE, CHORDC1, MYL6, ZC3H11A, CDK11A, PSMC3, SMC3, AAK1, CENPF, RPRD1B, VCL, CALR, PLAA, MTHFD1, WDR82, CANX, EZHIP, DNAJA2, HMGB1, HNRNPK, MBOAT7, DLG1, ERBIN, GTF2B, PCNA, FLNA, SUMO1, TOP2A, DDX42, DDB1, RCC1, PALM2AKAP2, EPB41L2, MAP4, STIP1, PHB2, SRSF9, GNL2, UTP18, SRPRA, ILK, CDK6, GCFC2, PHGDH, PRDX5, LIN7C, FEN1, VASP, ARPC3, BAG3, SMARCA4, SMS, CPSF1, SIRT1, SAAL1, AP3D1, CDC42, TNPO1, KLC2, MACF1, SF3B1, TLN1, RPL27A, SUPT16H, ELAVL1, POLDIP3, EXOSC7, CUL4A, PREP, DYNC1H1, AQR, QKI, EIF3F, SUGP2, SNRPD1, EPM2AIP1, EIF4G1, SAMM50, GPKOW, PFDN4, KIF5B, DDX18, ADSS2, SNRPD3, EIF3A, SFXN3, RBM10, CNBP, RSL1D1, LUC7L3, ETFA, RBM39, POGZ, PSME3IP1, RAVER1, RDX, RPL7L1, ZW10, RPL5, CTNND1, HNRNPUL1, IARS1, EMC2, YWHAE, PSMD1, ZRANB2, MRPL4, MLF2, FHL2, MYH10, YJU2, GTF3C4, ETF1, POLR1A, FIP1L1, NELFB, POLR2D, VPS35, PSMC4, EEF1D, RPP30, PPA1, KIFC1, DDX23, HNRNPL, MTA2, PYGL, METAP1, DDX56, RRM2, EZR, ASPH, UBAP2L, GOLGB1, HNRNPF, EIF2AK2, ESD, TOM1, SNRPA1, XAB2, GNL3, CYFIP1, YWHAQ, PAFAH1B3, SART1, EMG1, PFDN5, MCM3, CPSF3, BAG2, PRPF38A, SAP30BP, NES, RPL15, RPL14, TAGLN2, LARP4, HDAC2, SRP68, SYNE2, CRKL, ZNF638, TRA2B, TUBB4A, RPS24, COPS4, MDC1, PSMA3, MED15, SF3B3, TSLIG3B, RRP1, ARHGEF40, U2AF1, NOL10, TPM1, NACC1, DDX54, SRPRB, HNRNPU, NAMPT, PCBP1, ORC3, CMSS1, PIN1, AIP, FBXL18, RPL19, ABCF3, H1-1, S100A10, DBN1, SND1, FXR1, THRAP3, RPL18, TWF2, RPL10, SF3B4, PES1, PKN2, PPIA, NXF1, LIMA1, RRP9, HACD3, HMGA1, XPO1, TFG, ARPC1B, SUPT6H, CDC5L, NUP210, PABPN1, RAD21, SNRNP200, PXN, BCLAF1, ILF3, COPA, NIBAN2, ACBD3, RACK1, SMCHD1, EXOSC6, TUBA1B, GNL1, NUDT21, SMC1A, SSB, ZNF281, KIF11, AP2B1, SLC25A5, USP14, PPP1R13L, TRMT1, MAPRE1, RPA3, GCLM, PAICS, NLE1, PRPF6, SAP18, RNMT, DLAT, YTHDF3, IPO5, SMARCAD1, TUBB6, PSMD11, SRP14, TXNL1, KIF4A, THOC6, NCAPD2, MORF4L1, PSMD3, RPL7A, NPM1, PLCG1, SRSF1, NSUN2, DNAJA1, RPL7, RFC5, PSMA5, IQGAP3, CBX5, NELFE, GNAS, AHCY, KPNB1, SPC24, RPL35A, VIRMA, SLC4A1AP, UTRN, S100A16, HNRNPR, PHB1, SCAF8, FOXK1, THUMPD1, HSPA8, SRP72, EIF3D, API5, LPP, TCP1, SRSF2, TBCB, DIS3, RFC4, AMPD2, ACP1, NOC2L, ZNF609, PRIM2, COLGALT1, ACO1, PBRM1, PSMB4, CCT4, CYRIB, GTF3C2, KHSRP, RCC2, PAF1, RPS20, NOL11, AIMP1, ADSL, GFPT1, CCAR2, AHSA1, LRWD1, TPM4, AHNAK2, INTS3, RPS19, LUC7L2, SNRPF, EEF2, PLOD1, KPNA1, PRDX6, DNTTIP2, HDGF, TPM2, ACTR3, TUBA1A, SEC22B, WDR12, EIF4E2, DCTN1, USO1, RNF2, CSDE1, ADD3, EFTUD2, MYO1C, RPS3A, PCMT1, PSMD5, UHRF1, PPP1R10, HGS, ATAD2, SF3B5, FSCN1, IGF2BP2, EXOSC2, PEBP1, SMU1, KIF2A, STT3A, TERF2, CCT3, PLK1, TUBB4B, WDR43, MACROH2A1, ANXA6, ABHD14B, EYA3, TGM2, EEF1G, POLR2A, CNN2, EXOSC1, MAD1L1, SF3A1, HMGB2, HSPD1, AARS1, TRIM25, SEC24C, SKIC8, OGT, WDR3, CWC27, PSME4, PNKP, NAB2, RALY, RAB1B, TCERG1, MCM2, RNF40, UBTF, PARVA, CPOX, HNRNPAB, LDHA, DDX39B, P4HB, SMARCA2, GALNT2, RPS12, RPS4X, EXOSC3, ZNF207, ZCCHC8, SYNCRIP, NOP56, NDUFA9, ACTR1A, RPL28, SFN, UBE2M, TFRC, SNW1, AURKB, CSNK2A2, IFI16, PSMA6, HSPH1, TUFM, DNM1, TNS3, ERH, ZNF326, RTF2, RANBP2, UBR4, CAPRIN1, AP1B1, RAB2A, MLH1, RPL18A, NAPA, BYSL, PDIA6, PSME3, RANGAP1, CCT6A, XRCC5, MDN1, SON, SORD, HSPA5, STRAP, LIMS1, NPLOC4, CSTF3, SCRIB, MPST, RIC8A, HUWE1, CHCHD3, SNRPA, NUP37, TARS1, FUBP3, TRMT6, CPSF7, ZMYM3, KIF20A, ACTN4, RPL23A, RPL30, NUP93, PLOD3, UGP2, HADHA, EML4, HSPB1, SMARCE1, RPL13, RPL22, XRCC6, DPYSL2, PA2G4, DNAJC7, USP7, CLIC1, DPF2, PSPC1, THOC2, VTI1B, CCNB1, HAT1, CETN2, RNPS1, PARP1, EIF2S1, COPS3, MSH6, ADAR, NUP98, SRSF11, ASNS, NME1-NME2, CAPNS1, STAU1, NAP1L4, DST, CAD, PPP2R1A, RSF1, NOP16, LASP1, POLR2B, RPS15A, MPHOSPH8, TFIP11, LDHB, PSMA2, LARP7, S100A2, HSP90AA1, KDM1A, CNOT12, CDK7, AP2A1, CAND1, XRCC1, KHDRBS1, CMPK1, FANCI, RBM3, SLC3A2, RPS25, ARFGAP2, ZC3H4, PRPF3, PRIM1, MTAP, RING1, CLTA, PACSIN3, ITGB1, DDX52, RSL24D1, DDX5, GDI2, RPS7, ST13, SF3B6, ISY1, BLM, HNRNPH2, CIP2A, FKBP3, RPN1, LGALS1, EBNA1BP2, SNX8, ATXN10, BRIX1, MRPS7, PPIL1, PRDX2, RBM26, GATAD2A, LMNB2, VPS4A, PLOD2, RPL35, ROCK2, UNC45A, ATXN2L, RAN, HNRNPA0, PSMC2, ATIC, LMCD1, CLTC, XPO5, RBM27, NFKB2, CHD4, PSMC6, IQGAP1, SERBP1, PTBP1, SFPQ, RPS15, GINS1, DIDO1, PARP14, GRHPR, ACTN1, BRAT1, U2AF2, UFD1, PKM, PRDX1, RRM1, HEXIM1, FUS, ILF2, GNPDA1, XTBD1, PWP2, GTF2I, DDX10, DDX41, BAZ1B, EIF5B, PARD3, BUD23, DDOST, WDR1, PHPT1, PSMD13, IPO7, CKAP4, PCBP2, EIF3L, TAF15, GANAB
Column: JCB_201910207_TableS1.xlsx-Ranked_by_speckle_ratio-Gene_names
Caption: was an overlap of 1,620–1,870 identified proteins between paired-replicate nuclear speckle (SC35) TSA-MS experiments (**Table S1**)  provides MS data  Click here for additional data file

Paper: PMC7480118 (part 1 of 2)
